Paper: PMC9753840
Source: Rummagene, which extracts columns of genes from supplementary tables. Genes are given as human symbols even where the study used another organism, and not in the table's order.

Column: EVA-15-1967-s001.docx-0-Unnamed_0
Caption: while the loci and number of samples used per taxon are summarized in Appendix **S3**  Appendix S3  Click here for additional data file
Genes (5): SPTBN1, EXPH5, PRLR, MT-ND4, MT-CO1
